Gene lists read by software from the paper's tables and supplementary files (Rummagene). Names were converted to human gene symbols, whatever the organism studied; row order is not kept.

Genes (22): APCS, APOA4, APOC3, ARGFX, AZGP1, C1QA, CDH1, CFH, CFHR1, CP, F13B, FBLN1, FGG, GC, HP, IGFBP3, ITIH3, LRG1, PZP, RBP4, TF, TGFBI
Column: fmicb-09-01267.nxml--Gene
Caption: Table **2**  Proteins identified by LC-MS/MS of PTB patients different from LTBI and HC individualsRatioCDH1F13BCFHLCPBIGH3IBP3APOC3FGGAPCSC1QALRGRBP4AGP1CTAP3/PPBPTFCPAMD6ITIH3CFHIGHDAZGP1IGHG3BDKFBLN1CRISP9/PI16APOA4ARGFXACT/SERPINA3GCHP–

Paper: PMC6008387
